Source: Rummagene, which extracts columns of genes from supplementary tables. Genes are given as human symbols even where the study used another organism, and not in the table's order.

Genes (24): CA4 C1QC FABP4 C4A CD36 NMD3 C4BPA CXCL12 C1QA LBP NPL FMO3 FGB APOE KRT17 ABCB9 CASQ1 C1QB CD34 CRAT FGA DHRS9 FTH1 FGG
Column: Table4.XLSX-query2map-Name
Caption: Click here for additional data file

Genes (35): FGA C1QB FMO3 HLA-B ASPN DHRS9 SAA4 C4BPA DCAF12 KRT17 NMD3 CXCL12 C4A MMP12 LBP ZNF428 DCDC1 S100A3 C1QA APOE NPL CA4 CD34 C1QC CD36 FTH1 FABP4 TMEM11 ABCB9 APCS SLC37A2 FGG CRAT CASQ1 FGB
Column: fmolb-08-650604.nxml--Gene_name
Caption: with the most obvious differences between the two groups. All DAPs are listed in **Table 4**  Differential abundant proteins in the COPD-E and COPE-NE groupsKRT17C1QANPLFTH1CXCL12MMP12C1QC—FGGC1QBABCB9SLC37A2C4AFGADCDC1FGBDHRS9APOEFMO3LBPASPNAPCSDCAF12C4BPASAA4NMD3S100A3CASQ1CD34FABP4CRATCD36ZNF428CA4TMEM11HLA-B

Paper: PMC8280333
